Source: Rummagene, which extracts columns of genes from supplementary tables. Genes are given as human symbols even where the study used another organism, and not in the table's order.

Genes (11): ADARB2, DIS3L2, DNMT3A, HDHD5, LPCAT1, RASA3, SH2D4B, THRB, TMEM266, TP53I11, VAMP2
Column: v1.xml-Table_2-Gene

Paper: PMC6344930
